Paper: PMC12828809
Source: Rummagene, which extracts columns of genes from supplementary tables. Genes are given as human symbols even where the study used another organism, and not in the table's order.

Column: mmc1.docx-4-Unnamed_0
Genes (9): COL1A1 COL1A2 COL3A1 COL5A1 GAPDH RAB3IL1 SULF1 THY1 VEGFA
